Paper: PMC2745409
Source: Rummagene, which extracts columns of genes from supplementary tables. Genes are given as human symbols even where the study used another organism, and not in the table's order.

Column: 1756-8935-2-10.nxml--PcG_protein
Caption: our own studies; this reveals numerous PcG phosphorylation sites: to date 118 human (Table **3**)  Human polycomb phosphorylation sitesEZH1EZH2EEDSUZ12CBX2CBX4CBX6CBX7CBX8PHC1PHC2PHC3RING1RNF2BMI1PCGF2YY1PCGF1PCGF6SCMH1SCML1SCML2RYBP
Genes (11): PRC1 SUZ12 EED BMI1 CBX4 RYBP CBX2 EZH2 RNF2 EZH1 PCGF2

Column: 1756-8935-2-10.nxml--Name
Genes (23): SCML2 PHC1 RNF2 CBX6 BMI1 YY1 RING1 SCMH1 CBX4 CBX2 EZH2 EZH1 SCML1 RYBP PHC2 PCGF2 EED PHC3 SUZ12 PCGF1 CBX8 CBX7 PCGF6
